Source: Rummagene, which extracts columns of genes from supplementary tables. Genes are given as human symbols even where the study used another organism, and not in the table's order.

Genes (107): TSPAN13, ITGB2, CD247, CD27, PRF1, FCGR3A, CD79A, GNG7, ICAM4, CD2, EEF1B2, CD3D, CD68, TNFRSF13B, STAP1, CD1D, IL3RA, SEL1L3, MYC, SELL, CXCR3, BCL11A, KLRC1, CPNE5, RASGRP3, MZB1, SELPLG, PAX5, QPCT, IGLL1, S100A12, CD8A, CD244, RPL22L1, CD8B, MS4A1, CD160, CD4, CD163, CD38, LYZ, NOP53, TMEM243, FCRL5, TIGIT, MNDA, SYPL1, ZAP70, S100A8, NCOR2, FCRLA, CD14, HLA-DRA, ID2, GZMK, CD34, DERL3, MPO, CCL3, TCF4, ITGAM, RNASET2, IL7R, PARP1, SMARCB1, BLNK, KLRG1, PHACTR1, CD33, TFRC, MME, TNFRSF17, CD19, JCHAIN, STRBP, POU2AF1, KLRB1, CD3G, GNLY, ITGAX, CD3E, ISG20, CD74, TPD52, XCL2, CD86, CCL5, CD24, MEF2C, FCRL2, HLA-DOB, NKG7, CLEC4C, CD7, IGLL5, CD226, KLRF1, PCDH9, ORAI2, RAB30, CD40LG, CD52, LTB, KLRD1, GZMB, ODC1, PECAM1
Column: DataSheet2.xlsx-Table_S1-Unnamed_1
Caption: Click here for additional data file

Genes (47): CD74, TGFBR3, CD244, NCR3, PILRA, C5AR1, ALCAM, SELPLG, TNFRSF17, CD47, TNFRSF1B, CADM1, TNFRSF13C, TNFRSF1A, GPRC5D, LAMP1, CCR1, SLC1A5, CLEC2D, CD44, PLAUR, ACKR1, ALOX5AP, SEMA4D, CD38, CD2, LILRB2, LRP1, NRP1, HAVCR2, ADGRE5, MRC1, ADRB2, SORL1, SORT1, CD40, TNFRSF14, CD22, LILRB4, ADGRG5, LTBR, LILRA4, TFRC, KLRF1, TNFRSF13B, FCER2, FPR1
Column: DataSheet2.xlsx-Table_S4-Unnamed_2
Caption: Click here for additional data file

Genes (44): CCL4, RPS19, MDK, ICAM2, APP, SIRPA, MIF, ICAM3, CLEC2B, LCK, CD58, FAM3C, HGF, CADM1, TNFSF13B, BAG6, ALOX5, PLXNB2, LAIR1, LTB, PECAM1, KLRB1, CD47, SELL, CCL5, GRN, IL1B, CD1D, VEGFB, CD6, ANXA1, CD55, CD160, LGALS9, CD99, COPA, CD72, BST2, PTPRC, BTLA, CXCL8, CD48, CCL3, TGFB1
Column: DataSheet2.xlsx-Table_S4-Unnamed_3
Caption: Click here for additional data file

Genes (45): BTLA, PLAUR, TNFRSF1B, ICAM3, CD55, IL1B, CLEC2B, KLRB1, TFRC, ICAM2, CD160, NRP1, CD40, GRN, FAM3C, TNFRSF13C, CD74, LAMP1, CD1D, ANXA1, CD6, PLXNB2, CD2, ADGRG5, HGF, C5AR1, MDK, CD48, CD72, ADRB2, SIRPA, LGALS9, SELL, CADM1, COPA, FCER2, CD47, TNFRSF13B, CD99, TGFB1, TNFRSF1A, LTBR, TNFRSF17, PECAM1, CXCL8
Column: DataSheet2.xlsx-Table_S4-Unnamed_8
Caption: Click here for additional data file

Genes (36): CCR1, LCK, SLC1A5, CADM1, LRP1, HAVCR2, SEMA4D, ADGRE5, ACKR1, CD58, CD244, ALCAM, GPRC5D, GRN, VEGFB, FAM3C, FPR1, COPA, BST2, PILRA, SELPLG, APP, CD38, TNFSF13B, ALOX5AP, CLEC2D, ADRB2, TGFBR3, CD22, KLRF1, SORT1, CD44, RPS19, CD47, SORL1, MRC1
Column: DataSheet2.xlsx-Table_S4-Unnamed_9
Caption: Click here for additional data file

Genes (25): COPA, SLC1A5, NCR3, CLEC2B, SORT1, CD44, IL1B, TGFB1, KIR2DL3, CD40LG, TFRC, CD58, CD74, SELPLG, FCER2, LILRA4, HBEGF, SORL1, TNFRSF14, ALOX5AP, CADM1, CD47, MDK, PLXNB2, ICOSLG
Column: DataSheet2.xlsx-Table_S5-Supplementary_Table_5_The_list_of_drugs_response-related_CCE_genes
Caption: Click here for additional data file

Paper: PMC8984155
